Paper: PMC5642518
Gene lists read by software from the paper's tables and supplementary files (Rummagene). Names were converted to human gene symbols, whatever the organism studied; row order is not kept.

Column: oncotarget-08-69808.nxml--Unnamed_0
Caption: In addition to the above, we previously reported five genes, ENAH, RAD51, CHEK**2**  Comparison of 5 biomarkers identified as Herceptin non-responsive biomarker between CANES vs. IPA-biomarker and Oncomine V4.5Single biomarker evaluation (AUC1)ENAHRAD51ATF4CHEK2ICOSLG
Genes (5): ATF4, ENAH, RAD51, CHEK2, ICOSLG
